Source: Rummagene, which extracts columns of genes from supplementary tables. Genes are given as human symbols even where the study used another organism, and not in the table's order.

Genes (5): CCL21 JAM3 CD99 LYVE1 PECAM1
Column: 41590_2021_1040_MOESM18_ESM.xlsx-FigED8b-FigED8b

Paper: PMC8553624
